Paper: PMC11853932
Gene lists read by software from the paper's tables and supplementary files (Rummagene). Names were converted to human gene symbols, whatever the organism studied; row order is not kept.

Column: cimb-47-00082.nxml-Table_1-Gene
Genes (12): ACTA2, BGN, CBS, CHST14, COL1A1, COL1A2, COL3A1, COL5A1, COL5A2, EFEMP2, FBN1, FBN2

Column: cimb-47-00082.nxml-Table_1-Gene_1
Genes (12): FKBP14, FLNA, FOXE3, LOX, MAT2A, MED12, MFAP5, MYH11, MYLK, NOTCH1, PLOD1, PRDM5

Column: cimb-47-00082.nxml-Table_1-Gene_2
Genes (10): PRKG1, SKI, SLC2A10, SMAD3, SMAD4, TGFB2, TGFB3, TGFBR1, TGFBR2, ZNF469
